Gene lists read by software from the paper's tables and supplementary files (Rummagene). Names were converted to human gene symbols, whatever the organism studied; row order is not kept.

Genes (6): APEX1, CAT, DECR1, FUT1, GPLD1, SOD1
Column: fpls-08-00913.nxml--Name
Caption: Table **5**  Changes in SOD, CAT, NADPH, APX, H2O2, and PLD contents (ng.mg-1protein) in hexaldehyde-treated pineapple fruits during storage at 25°C for 12 daysSODCATNADPHAPXH2O2PLD

Genes (6): PLD1, PLD2, PLD3, PLD4, PLD5, PLD6
Column: fpls-08-00913.nxml--Amino_acid_similarity
Caption: Table **5**  Changes in SOD, CAT, NADPH, APX, H2O2, and PLD contents (ng.mg-1protein) in hexaldehyde-treated pineapple fruits during storage at 25°C for 12 daysSODCATNADPHAPXH2O2PLD

Paper: PMC5474486
